Source: Rummagene, which extracts columns of genes from supplementary tables. Genes are given as human symbols even where the study used another organism, and not in the table's order.

Genes (1197): AARS1 ABCA1 ABCB1 ABCF1 ABHD16A ABHD2 ABI1 ABRACL ACBD3 ACOD1 ACOT7 ACSL1 ACSL5 ACTA1 ACTL7B ACTN1 ACTR3 ACVR1 ADAM17 ADAMTS4 ADAR ADGRB1 ADHFE1 ADM ADORA2A ADORA2B ADPRH AEBP2 AEN AFF1 AFG2A AFTPH AGFG1 AGRN AGTRAP AIDA AK4 AKAP4 AKNA AKT3 ALDH3A1 ALG9 ALPK2 ANKFY1 ANKIB1 ANKRD17 ANXA7 AP3B1 AP3B2 APBB1IP API5 APOBEC3B APOBR APPBP2 APPL1 APTX AQP9 AQR ARCN1 AREG ARF4 ARFRP1 ARG2 ARHGAP35 ARHGEF2 ARHGEF3 ARHGEF40 ARID4B ARID5A ARIH1 ARIH2 ARL14EP ARMCX3 ARPP21 ARRDC4 ART3 ASAP1 ASB13 ASCC2 ASNS ATAD1 ATAD2B ATF2 ATF4 ATL3 ATP10A ATP11A ATP11C ATP13A3 AXIN1 AXL AZGP1 AZI2 B3GNT2 BATF BATF2 BATF3 BCL10 BCL2L11 BIRC2 BIRC3 BLOC1S4 BLZF1 BRAF BRD2 BRIX1 BROX BTG2 BZW1 C11orf68 C11orf96 C21orf91 C2orf76 C3orf38 C5AR1 C8orf33 CA13 CAB39L CACYBP CALCRL CAMK2D CAMLG CAPZA2 CARHSP1 CASK CASP1 CASP4 CASP7 CAV1 CCDC198 CCDC71L CCDC86 CCDC93 CCL17 CCL22 CCL24 CCNC CCND2 CCNG2 CCNJ CCNL1 CCR9 CCRL2 CD14 CD274 CD2AP CD2BP2 CD38 CD40 CD44 CD47 CD70 CD80 CD83 CD86 CDC37 CDC73 CDH16 CDK5R1 CDK6 CDKN1A CDV3 CDYL CEBPD CEMIP2 CEP350 CEP85 CEPT1 CFLAR CH25H CHAC1 CHD1 CHIC2 CHMP4B CHUK CIAO2B CISH CITED2 CKLF CLCF1 CLCN5 CLCN6 CLDND1 CLEC3B CLEC5A CLIC4 CLINT1 CLIP4 CLMP CLN5 CLOCK CLP1 CMPK2 CMTM6 CMTR1 CNEP1R1 CNIH4 CNOT2 CNOT4 CNOT7 COG2 COP1 COX15 CP CPD CPN2 CPNE2 CPSF2 CR1L CREB1 CRK CRKL CRLF3 CS CSDE1 CSF1 CSF2 CSNK1A1 CST7 CUEDC1 CUL2 CXCL10 CXCL16 CXCL3 CYBB CYCS CYSLTR2 CZIB DAB2 DAPK3 DAXX DAZ2 DBNL DBR1 DCAF1 DCAF13 DCBLD2 DCK DCP1A DCTN4 DCUN1D1 DCUN1D5 DDA1 DDHD1 DDIT4 DDX10 DDX17 DDX21 DDX24 DDX27 DDX3X DDX60 DENND5A DENR DHX15 DHX58 DIMT1 DIS3 DLD DLGAP4 DLL1 DLX3 DNAJA1 DNAJA2 DNAJB5 DNAJB6 DNAJC1 DNAJC13 DPF2 DR1 DTWD1 DUSP11 DUSP16 DUSP2 DUSP8 DYNC1LI1 E2F3 E2F5 E2F8 EBI3 EBNA1BP2 EDN1 EDNRB EEF1E1 EFR3A EGR1 EHD1 EIF1AX EIF2AK2 EIF2S2 EIF2S3 EIF3C EIF4E EIF4E2 EIF4E3 EIF6 EIPR1 ELAVL1 ELL2 ELP5 ENDOD1 ENG ENTR1 EPOP EPS15L1 EPSTI1 ERAL1 ERAP1 ERBIN ERCC8 ERGIC2 ERO1A ERRFI1 ESF1 ESRRB ESS2 ETF1 ETV6 EVI2A EXOSC10 EXT1 EZR F10 F3 FABP3 FAM107B FAM133B FAR1 FASTKD4 FBXL3 FBXO11 FBXO42 FBXW11 FCER1G FCGR2B FEM1B FGL1 FITM1 FKBP5 FLNB FMR1 FNBP1 FNBP4 FNDC3A FRMD6 FUBP1 FYN FYRD1 FZD1 FZD5 GABPA GABPB1 GADD45B GAS7 GATA1 GATAD2A GBP2 GBP7 GCA GCC1 GCH1 GDF15 GEM GFI1 GFPT1 GFPT2 GFRA2 GGCT GHITM GIT2 GLCE GMEB1 GMFB GMPPB GNA13 GNAI3 GNAQ GNB4 GNPNAT1 GOLPH3 GOSR1 GOSR2 GPBP1 GPD2 GPR84 GPR85 GPR87 GPRC5C GRAMD1A GRHL1 GRIN1 GSPT1 GTF2B GTF2F1 GTF2F2 GTPBP2 GTPBP4 GUCA2B GYPC HACD2 HAT1 HBEGF HCK HDC HDIP1 HEATR6 HELZ2 HERPUD1 HIF1A HIPK1 HIPK2 HIVEP1 HIVEP2 HIVEP3 HK2 HLA-G HMGCR HNRNPAB HOMER1 HSP90AA1 HSPA5 HSPA9 HTR1B HUS1 IARS1 IBTK ICAM1 ICAM4 IDNK IER2 IER3 IER5 IFI16 IFI35 IFIH1 IFIT2 IFITM3 IFNAR1 IFNAR2 IFNB1 IGF1R IGF2BP1 IGSF8 IGSF9 IKBKB IKZF1 IL10RA IL12A IL12B IL13RA1 IL15 IL15RA IL17RA IL17RD IL18 IL1RAP IL1RN IL23A IL2RG IL4R INHBA INO80 INPP5B INTS12 IRF1 IRF2 IRF5 IRF7 IRF9 IRGM ISG20 IST1 ITGA4 ITGA5 ITGAL ITGAV ITGB1 ITPRID2 JAG1 JAK1 JAK2 JARID2 JDP2 JUNB KALRN KATNA1 KATNBL1 KBTBD2 KCND3 KCTD10 KCTD5 KDM7A KEAP1 KHDRBS1 KIF1B KIF3B KIF5B KLF3 KLF5 KLF6 KLF7 KLHL25 KMO KMT5B KPNA3 KPNA4 KPNA6 KREMEN1 KRI1 KRIT1 LAD1 LANCL2 LARP1 LBP LCK LCN2 LCP1 LCP2 LENG1 LGALS3BP LGALS8 LGALS9B LIF LIG3 LIMS1 LIN7C LMNB2 LMO4 LPAR1 LRRC8C LRRK2 LSG1 LSM8 LTA LTV1 LYN LYRM1 LZTFL1 MACIR MAD2L1 MAFF MAFK MAGOHB MAK16 MAN2A1 MAP2K1 MAP2K4 MAP3K5 MAP3K8 MAP4 MAPK14 MAPK6 MAPK8 MAPRE1 MARCKSL1 MARK1 MARK2 MAT2A MBOAT1 MCL1 MDFIC MDM2 MDM4 MECP2 MED1 MED11 MED14 MED19 MED21 MED27 MED6 MED7 MEFV MET METTL6 MFSD1 MINDY3 MITD1 MITF MLLT6 MMADHC MMP10 MMP13 MMP14 MOB3B MORC3 MORF4L2 MOV10 MRPL21 MRPL32 MRPS22 MRTFB MS4A6A MSANTD3 MSN MTDH MTF2 MTHFD2 MTHFR MTMR14 MTMR7 MTPN MTREX MUL1 MVP MYADM MYBBP1A MYC MYCL MYD88 MYL12B MYNN MYO10 MYO1C MYO1G N4BP1 NAA15 NACC1 NAE1 NAMPT NARS1 NAT1 NCF1 NCK1 NCOA3 NCOA5 NDEL1 NEDD9 NEURL1 NFAT5 NFATC1 NFATC2 NFIL3 NFKB1 NFKB2 NFKBIA NFKBIB NFKBIE NFKBIZ NFXL1 NFYB NIBAN1 NIF3L1 NMD3 NMI NOC3L NOCT NOL11 NOP58 NOS2 NOTCH1 NOTCH2 NR3C1 NRAS NRF1 NRIP3 NT5C3A NUB1 NUBP1 NUDT9 NUFIP1 NUP54 NUP62 NUP98 NUPR1 OAF OAS2 OAS3 OASL OCSTAMP OGFR OLAH OPA3 OSGIN2 OTUD4 P2RY14 P4HA1 PAFAH1B2 PALS1 PANK3 PAPSS2 PARP12 PARP8 PARP9 PCNX1 PDCD10 PDE12 PDE4B PDGFRB PDLIM5 PDPN PDSS1 PDZD11 PELI1 PENK PES1 PFKP PHLDB1 PHLPP1 PHTF2 PHYKPL PICALM PIK3AP1 PIK3R1 PILRA PIM3 PINX1 PIP5K1A PITPNB PKMYT1 PKP4 PLA1A PLAAT3 PLAGL1 PLAGL2 PLAUR PLCD1 PLCL2 PLCZ1 PLEC PLEK PLEKHA3 PLEKHF1 PLET1 PLK2 PLSCR1 PMEPA1 PML PMPCA PMPCB PNP POFUT2 POLA2 POLDIP3 POLR2C POLR2G POLR3C POLR3D POP4 POP7 PPA1 PPM1A PPM1B PPP1CB PPP1R11 PPP1R15A PPP1R15B PPP1R2 PPP2CB PPP2R2A PPP2R2D PPP3CC PPP4C PPP4R1 PRDM1 PRDM4 PRELID3B PREP PRKCD PRKCQ PRKRIP1 PRKX PRMT6 PRPF38A PRPF40A PSMA2 PSMB10 PSMB6 PSMB8 PSMB9 PSMD7 PSME1 PSME2 PSPC1 PSTPIP2 PTBP1 PTBP3 PTGES PTGES3 PTGS2 PTPN11 PTPN12 PTPN2 PTPRC PTPRJ PTX3 PUM1 PUM2 PUM3 PURB PWP1 PXN RAB11A RAB12 RAB22A RAB32 RAB38 RAB3IP RAB5A RABGEF1 RALB RAN RANBP1 RAP1B RAP2C RARS1 RASA2 RASGRP1 RBBP8 RBM4 RBM43 RBM7 RBMS1 RBMX RBPJ RBPMS RCAN1 RCL1 RCN1 RCSD1 RDH11 RDH12 RDX REL RELA REPS1 RESF1 RFFL RGS1 RGS3 RHBDD1 RHBDF1 RHOT1 RIOK2 RIPK2 RLIM RMDN3 RND3 RNF11 RNF114 RNF135 RNF14 RNF141 RNF145 RNF19A RNF19B RNF2 RNF214 RNF225 RNF4 RNGTT RNPC3 ROCK1 ROCK2 RPE RPF2 RPL7L1 RPS6KA2 RPS6KA4 RPS6KC1 RRN3 RRP15 RRP7A RRS1 RS1 RSAD2 RSL1D1 RSL24D1 RSPRY1 RTCB RTP4 RWDD4 SAMD11 SAMHD1 SAMSN1 SAP30 SAR1A SASS6 SAT1 SAV1 SBDS SBNO1 SDAD1 SDC4 SEC22B SEC23B SEC24B SEH1L SEL1L SEMA4A SENP1 SERBP1 SERPINB2 SERPINE1 SERTAD1 SERTAD2 SESN2 SF3A3 SFPQ SGMS1 SH3BGRL SH3BP5 SHFL SHMT2 SIAH2 SIX1 SKIL SLAMF9 SLC11A2 SLC12A4 SLC15A3 SLC1A4 SLC23A2 SLC25A17 SLC25A22 SLC25A25 SLC25A37 SLC27A2 SLC30A6 SLC30A7 SLC31A1 SLC31A2 SLC35A3 SLC38A1 SLC39A14 SLC3A2 SLC4A7 SLC60A2 SLC71A2 SLC7A11 SLC7A2 SLC7A5 SLC7A7 SLC9D1 SLCO3A1 SLFN12L SLFN13 SLU7 SLURP1 SMAD2 SMG8 SMIM7 SMNDC1 SMU1 SMYD5 SNAPC3 SNW1 SNX10 SNX20 SNX9 SOCS1 SOCS2 SOCS3 SOCS4 SOCS5 SOCS7 SOD2 SOWAHC SP1 SPHK1 SPI1 SPINT2 SPPL2A SPRED1 SPRY1 SPRYD7 SPTAN1 SPTBN2 SPTLC2 SQSTM1 SRC SREBF2 SRFBP1 SRGAP2 SRPRA SRSF2 SRSF3 SRSF6 SRSF7 ST3GAL1 ST3GAL3 ST8SIA1 ST8SIA4 STAM2 STARD3 STARD5 STAT1 STAT2 STAT5A STAT5B STAU1 STIP1 STK40 STX3 STX6 STXBP3 STXBP6 SUCO SUFU SUGT1 SUMO1 SUPV3L1 SURF4 SURF6 SUSD6 SUZ12 SWAP70 SYF2 SYK SYNCRIP SYNE2 TAB2 TAF7 TAGLN2 TANK TAOK1 TAP1 TAP2 TAPBP TAPBPL TARS1 TASOR2 TBATA TBK1 TBL1X TCEA1 TCERG1 TCF15 TCF4 TCOF1 TDRD7 TENT2 TEX12 TEX15 TFAM TFEC TGIF1 TGM2 TGS1 THBS1 TIMELESS TIMM10 TIMM17A TIMM23 TIPARP TIRAP TJAP1 TLK2 TLR2 TLR3 TLR7 TLR8 TM2D1 TMEM11 TMEM128 TMEM135 TMEM168 TMEM183A TMEM209 TMEM229B TMEM243 TMEM39A TMOD3 TMPRSS2 TNFAIP2 TNFRSF1B TNFRSF8 TNFSF10 TNIP1 TNMD TNPO3 TOE1 TOMM70 TOP1 TOR1AIP1 TOR1AIP2 TOR3A TOX4 TPBG TPM3 TPST1 TRA2A TRA2B TRAF1 TRAF2 TRAF5 TRAF6 TRAFD1 TREX1 TRIB1 TRIB3 TRIM13 TRIM21 TRIM25 TRIM26 TRIM35 TRIM6-TRIM34 TRIOBP TRIP10 TRMT5 TRNT1 TSLP TSPAN33 TSR1 TSR2 TTC1 TTC39B TTC39C TTL TUT1 TXNDC9 TXNL1 TXNRD1 TYK2 TYW5 U2SURP UBA3 UBA7 UBE2D2 UBE2D3 UBE2E1 UBE2F UBE2H UBE2N UBE2S UBE2V2 UBE2W UBE2Z UBE4A UBR2 UBXN2A UGCG UPP1 USB1 USP12 USP15 USP16 USP18 USP25 USP3 USP47 USP9X UTP11 UTP6 VAMP2 VASP VAV3 VBP1 VCAM1 VCAN VCL VOPP1 VPS37C VPS54 VTA1 WAC WARS1 WASHC4 WDR33 WDR36 WDR43 WDR48 WDR5 WDR74 WNT8B WRN XIAP XPO4 XRN1 XRN2 YARS1 YME1L1 YRDC YTHDC1 YTHDF1 YWHAE ZBP1 ZBTB3 ZBTB35 ZBTB37 ZBTB46 ZC3H11A ZC3H12A ZC3H7A ZC3HC1 ZDHHC5 ZFAND3 ZFP36 ZFX ZNF143 ZNF319 ZNF598 ZNFX1 ZNG1A ZRSR2 ZUP1 ZYX
Column: mmc3.xlsx-Sheet1-Unnamed_0

Paper: PMC13062519
